Gene lists read by software from the paper's tables and supplementary files (Rummagene). Names were converted to human gene symbols, whatever the organism studied; row order is not kept.

Genes (15): ANGPT2, CD93, CRP, ENG, GDF15, MIF, MMP3, MMP9, MUC16, SELP, SPARC, SPP1, TIMP1, TNFSF13B, VEGFA
Column: toxins-10-00447.nxml--Human_Panel_CCSFs
Caption: cell secretome, resulting in decreased extracellular concentrations of most CCSGFs that we studied (see **Table 1**)  Summary of Treatment Effect on Analyte ConcentrationCell CultureDkk-1GDF-15MIFMMP-1MUC16OPNPDGFSPARCTIMP-1VEGFMouse Panel: CCSFsCCL-5Cystatin-CLDL-RMCS-FPCSK-9Mouse Panel: microenvironment factorsCCL-12ANGPT2BAFFCD93CHI3-L1CRPendoglinMMP-3MMP9P-selectinSerpin-E1

Paper: PMC6267581
